Paper: PMC10694163
Source: Rummagene, which extracts columns of genes from supplementary tables. Genes are given as human symbols even where the study used another organism, and not in the table's order.

Column: main.nxml--Expert_1; main.nxml--Unnamed_4; main.nxml--Unnamed_7
Caption: the C, P, and frequency of E for the risks associated with firefighting work (**Table 6**)  Qualitative risk values determined by expertsHMVLLAH
Genes (5): LIPH FUT1 MLC1 OCA2 SLC7A4
